Paper: PMC12180980
Gene lists read by software from the paper's tables and supplementary files (Rummagene). Names were converted to human gene symbols, whatever the organism studied; row order is not kept.

Column: main.nxml-Table_1-Gene
Genes (8): HDAC3, HDAC1, HDAC7, HDAC4, HDAC2, HDAC5, GAPDH, HDAC6
